Paper: PMC8997752
Gene lists read by software from the paper's tables and supplementary files (Rummagene). Names were converted to human gene symbols, whatever the organism studied; row order is not kept.

Column: cancers-14-01812.nxml--Gene_Symbol
Caption: expression were seen between CTLA-4 and CD80 (Spearman’s ρ = 0.291, p < 0.001; **Table 7**)  Correlation of CD28, CD80, CD86 and CTLA-4 expression and correlation of CD8 with CD28 and CTLA-4. (A) All samples were used (n = 139). Only (B) tumor (n = 98) and (C) NOM (n = 41) tissues were taken into account. The p-value was calculated by Spearman’s rho correlation. * The correlation is significant at the 0.01 level (2-tailed). ρ = Correlation coefficient; n = number of observations correlated. Statistically relevant changes are highlighted in boldA. AllCD28p-valueCD80CD86CTLA-4CD8B. OSCCC. NOM
Genes (21): HAVCR2, CSF1R, TIGIT, TNFSF9, TNFSF18, CD68, CTLA4, CD96, CD163, GAPDH, PDCD1LG2, CD80, CD8A, CD28, TNFRSF9, CD86, BTLA, RPL19, CD274, PVR, IL10

Column: cancers-14-01812.nxml--HUGO_Gene
Genes (23): TIGIT, CD274, CD86, CD80, CTLA4, BTLA, TNFRSF9, CD96, CSF1R, POLR2A, CD163, TNFSF18, PDCD1, PDCD1LG2, CD68, CD8A, PVR, CD28, IL10, TNFSF9, HAVCR2, RPL19, GAPDH

Column: cancers-14-01812.nxml--Unnamed_0
Genes (5): CD28, CD8A, CTLA4, CD80, CD86
